Paper: PMC3820922
Source: Rummagene, which extracts columns of genes from supplementary tables. Genes are given as human symbols even where the study used another organism, and not in the table's order.

Column: supp_M113.029041_mcp.M113.029041-2.xlsx-Supplementary_Dataset_1-Human_protein
Caption: Supplemental Data
Genes (406): ACOT13, AFAP1L2, AGXT2, AHCYL1, AHSA1, AK3, AKIRIN2, ANKEF1, ANKRD17, ANKRD31, ANXA3, AP4S1, AQP9, ARCN1, ARFGEF1, ARFIP2, ARID1B, ARID2, ARL6IP5, ARMCX1, ARPP19, ASAH1, ASCC3, ASRGL1, ASXL1, ATL2, ATXN7L3B, B4GALT4, BBOX1, BIRC2, BMERB1, BMI1, BPGM, BTN3A2, BZW2, C1QBP, C2orf42, CACYBP, CADM1, CADM2, CAMSAP2, CAP2, CAPN2, CAPN7, CAPNS2, CAPZA2, CAT, CAVIN2, CCDC14, CCDC141, CCDC171, CCDC62, CCDC80, CCDC85A, CCNG1, CCT6A, CD2AP, CDC42, CDCA7L, CDS1, CEP192, CEP20, CFAP206, CFAP68, CHD1L, CINP, CLTC, CMPK1, CNTN4, COG4, COMMD10, COPB1, CPE, CPN2, CPSF6, CREM, CSNK1G3, CUL1, CUL5, CYB5R1, CYB5R2, CYBRD1, DCAF6, DCTN6, DDX3X, DESI2, DHX15, DISC1, DLG5, DNAAF11, DNAJA1, DNAJB11, DNAJB4, DNAJC10, DST, DUS4L, DYNC1H1, DYNLT3, ECPAS, EIF1AX, EIF1B, EIF4G3, ELL2, EOGT, EPCAM, EPRS1, ERI1, ERLIN2, ETFA, EZR, F13A1, F8, FAM149B1, FAM177A1, FAM185A, FAM204A, FAM3C, FANK1, FASTKD3, FBLN5, FBN1, FBXO8, FBXW7, FCHO2, FEZ2, FILIP1, FKBP5, FLNA, FMO2, FNBP4, FOXP1, FREM1, FRY, FUBP1, FUT9, FXR1, FYN, FYTTD1, GAB1, GABRA4, GALNT12, GATAD1, GFM1, GNG12, GOLGA7, GPATCH8, GPBP1, GUCY1A1, GUF1, HEBP2, HECTD1, HIF1A, HNRNPA3, HNRNPD, HNRNPUL1, HSPA14, HSPA5, HSPA8, HTRA1, ID4, IDO1, IFTAP, IL15, IL2RG, IL6ST, IRAG1, ITGA8, ITGAV, ITPRID2, JAG1, KANK1, KBTBD6, KCTD12, KDELR2, KIAA1217, KIZ, KLHL12, KMT2E, KNG1, KPNA3, LARS1, LEPR, LGALS3, LGALS8, LIFR, LIMCH1, LOXL3, LRP10, LRRC42, LRRC7, LRRIQ1, MACROH2A1, MAMDC2, MAN1A2, MAP4K5, MAPKAPK5, MARCHF7, MBD5, MCCC1, MCTS1, MED14, MFAP3, MGAM, MIER1, MIPOL1, MKRN2, MLLT3, MME, MMGT1, MNAT1, MPHOSPH8, MRPL48, MSL2, MYH11, NAALAD2, NCK1, NCOA1, NCOA4, NCOA7, NDRG4, NEFL, NFIA, NLRP1, NMD3, NPC2, NR1D2, NR2C1, NRIP1, NSRP1, NXT1, OAS3, OGN, OLFML3, ORC2, OS9, OSBPL1A, OXR1, PA2G4, PALLD, PALS1, PAPOLA, PAWR, PDGFRL, PDHX, PEA15, PEAK1, PEG3, PERP, PEX2, PFN2, PGR, PHYHIPL, PI4K2B, PITHD1, PLCE1, PLIN2, PMP22, POGLUT3, PON3, PPIA, PPIE, PPIG, PPM1B, PPP2CB, PPP2R5A, PRICKLE2, PRKACB, PRKCI, PRNP, PSMA5, PSMA6, PSMB8, PSMD8, PTAR1, PTPN2, PTPRC, QKI, QRICH1, QSER1, RAB14, RAB18, RADX, RAP2A, RBL1, RBP4, RCOR1, REPS1, RFTN2, RGS7, RNF111, RNF148, RNF2, RNF38, RPL31, RPL32, RPL6, RSRC2, RTN4, RYBP, SAP18, SBNO1, SCAF4, SCAMP1, SCCPDH, SEC16B, SEC31A, SEPTIN10, SFMBT2, SH3BGRL, SH3BP5, SH3D19, SH3RF1, SIAH1, SLC20A1, SLC35F5, SLC39A14, SLC39A6, SLC7A13, SLFN5, SMAD4, SNX1, SP1, SPAG17, SPAG6, SPATA18, SPATA32, SPDYA, SPOP, SREK1, SRSF2, SRSF3, SRSF4, ST13, STK26, STX7, STX8, SUCLA2, SYAP1, SYNRG, SYT1, TAF9B, TBCEL, TBP, TBX3, TCEA1, TCP11, TES, TEX2, TGFBR3, THOC2, THUMPD2, THUMPD3, TIMM21, TJP1, TMED5, TMEM106B, TMEM170B, TMTC4, TNPO1, TOP1, TPP2, TRAPPC8, TRIM13, TRMT6, TRNT1, TTC3, TVP23B, TXNL1, UBB, UBE2E3, UBE2Q1, UBE2V2, UBL3, UFM1, USO1, USP12, USP44, USP47, USP48, USP8, UVRAG, VBP1, VDAC2, VPS72, WAPL, WDR48, YME1L1, YWHAG, ZBTB21, ZBTB4, ZC3H11A, ZCRB1, ZDHHC2, ZDHHC4, ZFP36L1, ZNF146, ZNF155, ZNF23, ZNF302, ZNF350, ZNF354A, ZNF577, ZNF622, ZNF704, ZNF706, ZNF800

Column: supp_M113.029041_mcp.M113.029041-2.xlsx-Supplementary_Dataset_3-Human_protein
Caption: Supplemental Data
Genes (169): AHSA1, AK3, AKIRIN2, ANKRD31, ANXA3, AQP9, ARCN1, ARMCX1, ASAH1, ASCC3, ASXL1, B4GALT4, BBOX1, BIRC2, BMI1, BPGM, BTN3A2, CAP2, CAT, CAVIN2, CCDC62, CCDC85A, CDC42, CDCA7L, CDS1, CEP192, CFAP68, CMPK1, CNTN4, CPSF6, CUL1, CUL5, CYB5R2, CYBRD1, DCTN6, DESI2, DHX15, DLG5, DNAJA1, DNAJB11, DNAJB4, DNAJC10, DUS4L, ELL2, EOGT, ERI1, ERLIN2, ETFA, F13A1, F8, FAM204A, FANK1, FASTKD3, FBLN5, FBN1, FBXO8, FBXW7, FKBP5, FMO2, FREM1, FXR1, GAB1, GABRA4, GALNT12, GFM1, GNG12, GPATCH8, HECTD1, HIF1A, HSPA14, HSPA5, HTRA1, ID4, IFTAP, IRAG1, JAG1, KBTBD6, KIAA1217, KLHL12, KNG1, LEPR, LGALS3, LIMCH1, LRP10, LRRC42, MACROH2A1, MAMDC2, MFAP3, MGAM, MIPOL1, MLLT3, MME, MRPL48, NEFL, NPC2, NRIP1, NXT1, OXR1, PA2G4, PALLD, PEA15, PERP, PFN2, PGR, PHYHIPL, PI4K2B, PITHD1, PMP22, PPIA, PPM1B, PPP2CB, PPP2R5A, PRICKLE2, PTAR1, PTPN2, PTPRC, QKI, QRICH1, RAB14, RAP2A, RCOR1, RFTN2, RGS7, RNF2, RNF38, RPL31, SAP18, SBNO1, SCAF4, SCCPDH, SFMBT2, SH3BGRL, SH3D19, SLC35F5, SLC7A13, SPAG17, SPATA18, SPATA32, SPDYA, SREK1, SRSF2, SRSF3, STX7, STX8, SUCLA2, SYT1, TEX2, TGFBR3, TJP1, TMED5, TTC3, TVP23B, TXNL1, UBB, UBE2E3, UBE2Q1, UFM1, USO1, USP44, USP48, USP8, VDAC2, WDR48, ZBTB21, ZCRB1, ZDHHC2, ZFP36L1, ZNF155, ZNF350
